Paper: PMC8124085 (part 3 of 4)
Gene lists read by software from the paper's tables and supplementary files (Rummagene). Names were converted to human gene symbols, whatever the organism studied; row order is not kept.

Column: NIHMS1700548-supplement-4.xlsx-All_Genes_C7_Oncogenic_Signatur-Unnamed_1
Caption: determined gene expression changes in the frontal cortex, hypothalamus, whole blood (Data S2 and **S3**)
Genes (855): MED8, MYO5C, TM2D3, RWDD2A, ZNF317, COL10A1, TBX19, LGALS7, ATP6V1G1, GEMIN4, WFDC12, LMX1A, KLHDC1, HSPB9, LTN1, MAPK8IP1, AK5, MCOLN3, NOTCH3, ARSJ, ZNF280D, TTC27, SAMD9, MAP3K9, LPXN, ZNF273, SKP2, PDPR, HEYL, ARFGAP3, PTPRO, ILDR2, GOLGA4, CDKL2, ANKRD23, BMP3, CFAP54, IL32, ZNF585B, TACSTD2, FLACC1, STK10, DEPDC7, SUSD3, FZD3, TTYH3, ZNF830, CYP11B2, SOX8, P4HB, OXA1L, ZNF34, GUCA1A, C11orf65, RELT, CCR7, APOBEC4, BEST3, INTS9, SGO2, CNPY3, MAST2, ABTB2, EIF1AD, COLEC11, GNG4, FCN3, EEPD1, ODAD2, CD300LF, H6PD, PPP1R3A, MAEL, ARHGAP33, CCNP, TSPAN16, AMN1, MC1R, ADD2, UBE2L6, IGFBP4, ARFGAP1, PSAP, RNF220, MRPL19, ADI1, PDPK1, GOLGA3, PPWD1, SLC17A1, MBNL2, ALDH3A2, OR10AD1, TAS2R4, FCGBP, HEXA, DAB2IP, LONP1, IHO1, ZNF793, SUPT5H, HHIPL2, TNN, ALAS1, DICER1, FOSL1, JUND, XBP1, MB21D2, SLX4, GRIK3, RHOD, YOD1, HSPA14, MIER2, FAM174A, CLCNKA, XRN1, ZNF880, RFFL, SLCO1B3, GPA33, ST6GALNAC5, MDM4, ERBB3, CHMP4B, FCGRT, ENTREP3, UPB1, AMY2B, KHDC4, CACNA1H, PTHLH, SIRT2, ZDHHC20, CYP4A22, TMEM102, SLC5A7, SULT1C2, PRRT1, KCNJ12, RNF169, EML4, ADAT2, GALNT17, SRSF9, SERPINA11, LRP2BP, DEPDC1B, P2RX6, NET1, USP34, L3MBTL3, KBTBD8, IL11, DTYMK, TMEM25, NAA25, CPA1, IFT46, ZDHHC6, CKS2, OR2A7, SLC35E4, G2E3, SHISA7, DZIP1, IFNAR1, UBQLN3, ADAM29, ZNF347, SAFB, ELFN2, C2orf72, STON2, RNF182, EPCIP, ADAM19, IDE, BCHE, TRMT2A, N4BP2, ZNF267, MTMR2, ETV1, HMCES, TMEM45A, GRID2IP, DPF2, HACD1, CUX2, MRPL11, TMEM50B, ZNF641, ZNF713, FLRT1, ZMIZ2, TRIM63, TCTN1, HDHD2, PRPSAP2, HSPB3, VIRMA, SLC16A6, PADI4, MAVS, CHAC2, LRRC1, TAF4B, IFI44, SLC30A9, CCDC85B, SLC37A1, AIF1L, VASH1, USP16, ANKK1, CACNA1B, CHST1, DPP3, LRRC8B, RGL4, AGER, WNT2, SGSM1, NCOA1, STOML3, FAM241A, RSPH9, MXD1, PF4V1, DCHS1, MDP1, RICTOR, IL6R, INMT, CHRM3, AGA, PTPN6, PARP8, KCNJ11, MAD1L1, NFYC, COPE, CYLC2, CD53, IFI16, SLC15A4, CBX8, RHOT1, STARD7, PATL2, RAB38, MUC7, MMP2, VAMP5, KIR2DL1, CRYZ, GUCY1A1, PGAP3, LINS1, TMEM8B, HOXC8, PRPF19, AMY2A, PROZ, CLEC18A, RNF138, NANP, STK33, WDR36, MGST3, TSEN15, ZNF490, ZBTB32, SULT2B1, COG1, LIX1L, VSIG2, HBS1L, MUTYH, CFAP410, LAYN, TRIM73, CHMP4A, PRNP, GTPBP10, MGAM, SMAD5, CPOX, KIF12, ZNHIT2, RBPMS, MCOLN2, LRRFIP1, VRK2, PSAT1, DNAH11, GNG5, CCNE2, SURF2, ACADS, ZNF318, RSL24D1, NDUFB9, ECHS1, REEP3, SUSD4, IL11RA, TIGD3, BCL10, STEAP2, CEP43, GPATCH8, TONSL, RNF150, MAN1B1, EED, PRSS36, CDCA7, KCNMA1, CD14, CLPB, RPH3A, GRK1, PRKAB2, PRELID3A, GPC2, IZUMO2, C5AR1, SPEG, PDE1C, TM4SF19, TMEM132A, ANKRD55, CRMP1, FOXJ1, SLC6A12, NDUFV1, BMP2K, GPX4, GSDME, TRAF1, DERL1, MXRA7, C19orf44, IQCN, CXCL14, PPIC, SCFD1, RAD9A, PWP2, RABIF, DCLRE1C, FMO3, TCF25, MTA1, TMEM151A, CDCP1, ETNK2, CNIH1, RAB40B, SUMO3, UBE2E2, C12orf76, SUSD1, LRRC52, SAMD8, DOCK4, PTDSS2, LY6G6C, ING5, TSHB, KISS1R, VIPR2, NUP43, NME5, MIPOL1, TMEM79, GLIPR1, KCNIP4, PPCDC, AASDH, KBTBD2, MTRF1L, UBE2L3, TRAP1, ELP3, SDHC, PARG, STAT3, NIFK, SURF6, PARP16, GPBP1L1, UBE2I, PI4KB, ABCA8, TAF2, ITGA4, PLEKHJ1, VDAC3, TRPM2, FAM170A, OSMR, POPDC2, ZNF704, FOXF2, GK5, CAPN12, EPHB3, SPA17, TBL2, ZNF117, SENP6, ADH5, MICB, AGXT, SOX18, FRG1, B3GALNT2, FAM241B, VNN1, SPTLC2, SFMBT1, RMI1, MST1R, CLSPN, DPY19L2, ETHE1, PROSER3, SIDT2, SENP8, NUB1, FHAD1, CPZ, SOX30, MT1G, TNFSF12, TMEM218, RAPGEF5, RAPGEF1, MAP3K11, CBX1, PLIN3, HCN3, RCAN1, CYP11A1, WDR91, ANO3, PTPRZ1, HMX1, BOD1, SGSM3, KIF15, TAPBP, WDR1, PPP4R3B, MRS2, CTAGE9, ADISSP, NQO1, HOXB8, TF, KCNJ2, TPM3, RNF10, PDGFD, EML6, PRKCB, SCAMP5, MRPS10, C8orf48, ASF1B, C16orf54, DSCC1, CTAGE1, MPPED2, AMZ1, THOC1, C7orf57, CDX1, ANKMY2, SH3BP4, PLEKHG6, ASL, TMEM201, SYCP2, SLC41A3, EVL, SVBP, ASPDH, ATG14, AQP12B, FH, DGAT2, SIRT4, PTH2R, CYC1, TRIM23, UBE3B, LGALS2, EIF4EBP3, TCIM, ARCN1, C1QL3, AGK, PAPOLB, DIPK1C, LY6E, COL25A1, EFEMP1, NOTCH1, GUCA1C, GNB1L, AMDHD2, MRAP2, CENPA, MCM10, KPNA6, MXI1, CLCN3, COQ3, EBNA1BP2, GIPC1, BDP1, MMAB, PTER, PELI3, C17orf58, SYNGR3, SURF1, PAQR4, OLA1, RNF44, CYP1A1, IRX6, FERMT3, TWIST1, ITPRIPL1, MMP25, MESP2, TGFBI, IL17RA, TMEM71, DAPK3, RAC2, MDM2, SPARC, ECHDC2, IFI35, PDGFRB, NOMO3, CSTF2T, POLR2J3, SLITRK1, IP6K1, LIG3, HERPUD2, DYNLT2B, NPC2, RAET1G, LY6K, EXOC6, ARHGAP18, TPPP, TBC1D22A, TCF7L2, GET1, UEVLD, RBM26, KLHL8, TRAF4, PKD2, H1-7, GCA, BRF1, CHPT1, TBC1D9, GDI2, IRF6, RPL29, DOK3, ETFBKMT, KLHL22, UNC93B1, CYP4B1, PDIK1L, CCNH, TIMM22, RHBDF2, SNRPC, NRTN, FDX1, PRKAB1, NMNAT1, MAP9, LRRC32, DEFA4, PRSS22, UACA, DYNC2LI1, ISM1, ACAD10, THNSL2, CRIP3, RECQL, RAPGEFL1, ZBTB40, HPR, FCN1, PDK1, ARL9, CCNE1, PODN, BLTP3A, ALX3, SCO1, C1orf50, SHISAL1, RNPEP, CAPN14, CLEC4F, KCNQ4, LYPD5, RCL1, HFM1, CCDC90B, RPF1, ZNF471, TCN2, QTGAL, PYROXD2, TNFRSF12A, HELQ, TSPYL5, ACTC1, LRRC37B, CES3, ACBD3, TSPAN1, C2CD4C, NOD2, REEP4, ARL3, PCBD1, FCHO2, RSKR, USP39, DERA, LGALS4, LCN8, ENPP6, COPS7B, DHX15, C22orf31, STARD10, POP5, CPSF2, TMEM121B, CAT, CCN5, UPK1A, LCN12, ZNF214, BEST4, ZBTB5, RCHY1, BAG3, PPP2R1B, TPX2, HK2, SGTA, TSC2, PAK2, CLEC4G, HAVCR2, CCL3L1, HSPB6, GAS2L1, GGCX, CDC42EP1, MRPL14, ZNF66, MSMB, LARP4B, HP, FBN3, SYPL1, ZNF12, AIM2, NIPAL3, LIMK2, H3-3A, CFAP68, ZC3H11D, MMP14, CERKL, IQSEC1, ZC3H12D, COMMD8, WASHC4, RNF121, RDH10, DHTKD1, SERPINI2, TLE6, AMPD3, CASQ2, COQ6, PPM1B, ZSWIM7, RSAD1, PDCD10, SPEM1, RFT1, THBS4, GUCA1B, PAQR6, FGFR4, ATP6V1B1, TBCC, MPZ, ZNF570, ZNF836, POLR1F, CRYGN, MAGEF1, ANO9, CREB3L3, UAP1L1, SNAPC5, SPATA13, DHX57, TSTD2, ECI1, PNLIPRP1, SDR39U1, TMC5, SOS1, BAZ1B, MRPS18A, CLDN3, RPL8, HBG2, CENPK, GNPTAB, KIF7, HEATR4, HSPA12A, CNDP2, ANKRD30B, NEUROG2, SRSF12, SHISA9, PRSS37, CCDC39, FLI1, RHOBTB2, FABP2, JARID2, SESTD1, HES1, LNX1, C1GALT1, POU2F3, C6, CXCL8, C1orf52, RNF214, SPARCL1, CRKL, BGLAP, ARF3, ZNF250, ISG20L2, MKNK2, ATP1B2, FABP1, ZNF382, DCAF4L1, EFCAB11, MED20, CWC22, ECM2, PEX39, PYHIN1, LINGO4, ABCC12, CH25H, DALRD3, CD207, TNFRSF18, DGUOK, RAB11FIP4, GOSR2, UNC13D, GALR2, SYT11, PHIP, TTC38, CDC7, KIF25, MS4A14, IL10RB, COX6A1, ADAMTS13, GPR132, CLCN6, IGFL4, PTGER3, SPATA31G1, BTBD6, RNF212, CEP57, CILP, ZCCHC2, HNRNPU, MRPL51, SNX10, CA8, LY6H, ACAD8, OAZ3, CCT3, MCCC2, TMTC4, CDHR4, PLA2G4C, IP6K2, NDUFS8, DAAM1, MYOM3, SOX13, RPLP0, PIBF1, CCDC117, CCT5, LNPEP, HPDL, MMP27, TCF7L1, ADAM15, COX6B1, TSC1, MED23, CCT8, SIPA1L3, BAZ2B, SAP18, SYNPO, STKLD1, NUMB, SLC28A1, TMEM158

Column: NIHMS1700548-supplement-4.xlsx-FrontalCortexGenes-gene
Caption: determined gene expression changes in the frontal cortex, hypothalamus, whole blood (Data S2 and **S3**)
Genes (153): RAET1G, C2orf68, LPAR3, DTYMK, ZIC5, RPS18, CORO1B, UCHL3, ABCB4, IFT46, KLK5, CALM2, GTPBP10, LIG3, CRYGA, DBT, BFSP1, LTBR, DHODH, EIF4G2, MTHFD1L, SYCE2, BRF2, GAPDH, SDR42E2, RPS6KB2, ZFP69, TMIE, ELP3, DCST2, NUBPL, SNRPC, LAMTOR3, ADAMTS13, GCLC, CA13, H3-3A, RPL7A, PSMD5, SH3D19, BLZF1, PPIC, TMEM245, SLC4A8, ADAMTS17, TMEM116, CCDC154, CXCL10, TRAF1, FEZF2, PTPN20, EPHA1, RFT1, POLR2E, REXO1, ARSJ, TYW3, ALG8, AIFM2, MAP4K1, SAV1, TRIM13, SAP18, TMEM14A, TGOLN2, MDH1B, KIAA1958, BICDL2, TONSL, SCUBE1, VPS25, KDM1A, TIMM29, COMTD1, TTC12, CENPK, EIF2D, ASB8, ROCK2, ATG4B, SURF1, USP14, NKAIN2, RFLNA, QTGAL, RIIAD1, TIMM22, TTC38, ADAM20, MCOLN2, VILL, LIPT1, PCLAF, ACADS, PKD2, FBXO27, CRY1, CDK3, LONP1, RFC4, TSPAN11, CACNA1C, AK5, ORMDL3, TRIM73, SLC38A12, SLC18B1, COQ5, PRPSAP2, C19orf44, MRS2, GRAP, ADARB1, KCTD21, SRD5A3, CCZ1, RHOT2, CHCHD1, PNMA1, DZANK1, FCN1, GATC, WDR3, DAPK2, CRTC2, SUSD1, TMEM50B, CCDC146, UPK1A, NAPG, SQLE, GMPR, ARAP2, ZNF585B, CRISPLD2, SARDH, AMIGO1, TH, ADRA1D, SERP2, CLCC1, PLCD1, NCOA1, CENPO, LSM1, FJX1, CAT, MAEL, SERF1B, MESP2, ARL17B, SNCA, ZNF749

Column: NIHMS1700548-supplement-4.xlsx-ALL_genes_C2_curated_gene_6-Unnamed_1
Caption: determined gene expression changes in the frontal cortex, hypothalamus, whole blood (Data S2 and **S3**)
Genes (148): FEZF2, SERP2, BFSP1, ZIC5, CENPK, TSPAN11, CXCL10, CCZ1, MDH1B, C19orf44, PLCD1, ACADS, MRS2, SAV1, FCN1, DHODH, PRPSAP2, ADAM20, LTBR, CDK3, QTGAL, REXO1, GAPDH, BRF2, PCLAF, H3-3A, ATG4B, ARSJ, MAEL, ROCK2, LAMTOR3, DAPK2, CORO1B, LIPT1, ORMDL3, SUSD1, PNMA1, USP14, EIF4G2, CRY1, ZNF749, TRIM13, SCUBE1, AK5, PKD2, TMEM50B, RFC4, CAT, CENPO, ELP3, GATC, NCOA1, C2orf68, CHCHD1, ZNF585B, C2, PTPN20, CLCC1, SNRPC, CA13, UPK1A, ADAMTS17, FJX1, PPIC, KLK5, SLC4A8, GMPR, WDR3, TIMM22, SERF1B, MESP2, DCST2, SLC38A12, SH3D19, ADAMTS13, FBXO27, KIAA1958, CRISPLD2, SAP18, SQLE, ADARB1, BICDL2, TONSL, CRYGA, CRTC2, CACNA1C, KCTD21, RPS6KB2, NAPG, BLZF1, GCLC, TRAF1, ADRA1D, CCDC146, SARDH, AIFM2, TRIM73, MAP4K1, DBT, KDM1A, VPS25, DTYMK, TIMM29, VILL, IFT46, RPL7A, COMTD1, RIIAD1, RPS18, TTC38, TMEM14A, RAET1G, RHOT2, SYCE2, POLR2E, ALG8, TMEM116, ARAP2, PSMD5, RFLNA, GRAP, EIF2D, LPAR3, TTC12, LONP1, SNCA, NKAIN2, TYW3, RFT1, MCOLN2, GTPBP10, LSM1, SURF1, UCHL3, TMIE, ABCB4, NUBPL, EPHA1, TGOLN2, COQ5, MTHFD1L, CCDC154, LIG3, TH, ASB8, SRD5A3, CALM2, AMIGO1

Column: NIHMS1700548-supplement-4.xlsx-ALL_genes_GO_gene_sets_6-Unnamed_1
Caption: determined gene expression changes in the frontal cortex, hypothalamus, whole blood (Data S2 and **S3**)
Genes (148): ABCB4, PRPSAP2, UPK1A, CCDC154, H3-3A, DTYMK, CENPO, ALG8, SYCE2, SURF1, TIMM22, CENPK, ASB8, DCST2, SERP2, CORO1B, PLCD1, TH, RFLNA, FJX1, LIPT1, TMIE, VILL, PKD2, NKAIN2, MCOLN2, RPS18, CRY1, ZNF749, SAP18, LAMTOR3, MDH1B, TTC38, LTBR, TONSL, KCTD21, TTC12, QTGAL, KIAA1958, ELP3, MAEL, MAP4K1, ADAMTS13, TMEM14A, RAET1G, PTPN20, ADRA1D, EIF2D, CAT, CRYGA, ARSJ, BFSP1, CDK3, GAPDH, NAPG, TMEM116, TRIM13, LSM1, SQLE, C2orf68, BLZF1, IFT46, RHOT2, PSMD5, GRAP, GATC, TRAF1, LONP1, ZNF585B, GMPR, PCLAF, GTPBP10, FCN1, SLC4A8, CALM2, ACADS, FBXO27, RPL7A, PNMA1, AMIGO1, MESP2, SRD5A3, BICDL2, NCOA1, SAV1, TYW3, SCUBE1, RFT1, EPHA1, FEZF2, SLC38A12, CA13, SNCA, MTHFD1L, ATG4B, CHCHD1, ZIC5, PPIC, TSPAN11, CXCL10, KDM1A, AK5, SERF1B, CLCC1, MRS2, TIMM29, DBT, COQ5, TGOLN2, ADARB1, CRISPLD2, BRF2, USP14, VPS25, AIFM2, SARDH, SH3D19, LPAR3, CACNA1C, ADAMTS17, DAPK2, TRIM73, LIG3, C19orf44, WDR3, ROCK2, ADAM20, CRTC2, DHODH, SNRPC, EIF4G2, CCZ1, GCLC, RFC4, ARAP2, COMTD1, KLK5, TMEM50B, REXO1, POLR2E, RIIAD1, C5, RPS6KB2, SUSD1, CCDC146, ORMDL3, NUBPL, UCHL3

Column: NIHMS1700548-supplement-4.xlsx-Genes_2_tissues-ELP3
Caption: determined gene expression changes in the frontal cortex, hypothalamus, whole blood (Data S2 and **S3**)
Genes (216): C1QTNF7, PFKP, N4BP2, UCK1, PRSS37, GINM1, VWDE, DFFB, ATG4B, ZNF585B, KATNIP, H3-3A, UCHL3, MED24, RC3H1, SURF1, LSG1, PPP2R1B, TAS2R4, SUCLG1, IGHMBP2, TRAP1, BGLAP, C19orf44, VAMP5, PDE2A, TNNT3, CENPO, RAC1, MESP2, DTYMK, AIFM2, POP5, GCLC, NOMO3, ACY3, UBE2E2, TMEM176B, TADA1, SURF6, CCDC154, RAD9A, ZNF138, SLC38A12, MIER3, GUCA1B, CCDC15, OXA1L, RPL29, ANKRD35, SLC1A7, GGCX, HACD3, RSPH1, ZNF34, C1orf50, TONSL, GFPT2, KCTD21, BLTP3A, IFNAR1, SHF, JUND, TIMM22, ZC3H12A, MST1R, KANSL1, NMT2, RHOD, EIF2AK1, TMEM50B, TRIM69, FAM161B, RAB38, QTGAL, MRI1, NUP43, ZNF749, TTC7B, SUSD1, TRMT44, SIGLEC14, PPP2R3C, TMEM14A, TYW3, IRF6, SUMF2, ZNF189, KLRC1, CPSF1, ZNF251, RIIAD1, TTC38, ING5, CAB39L, MEPE, LONP1, CASTOR1, ABCC8, TRIM73, C2orf80, RAD54L, MCOLN2, ACADS, RPS18, TSGA10, SNX27, RNF149, SLC25A16, TMEM218, MTRF1L, DDHD2, LRRC8B, DPY19L2, GATC, MXRA7, SAP18, DCST2, ROGDI, MDH1B, LIG3, FAAH, AKAP3, HERC6, RNF123, CRYZ, GRSF1, HMX1, COX6B1, CENPK, CPT1B, LIPT1, MRS2, MCOLN3, CNGA1, TOP3B, RBM6, FABP1, PTPN20, LAYN, INKA1, IQCN, PYROXD2, ODAD1, SCFD1, CA13, SPAG7, SDK1, BBS4, SULT1C2, ADAMTS13, ORMDL3, QSER1, HFM1, CREG1, MSH4, IDUA, CHPT1, PROSER3, SAT2, RALB, AK5, RNF212, CHORDC1, ASB8, DICER1, ALG8, C1GALT1, MCCC2, PANK2, CLEC18A, EMILIN3, PNMA1, DBT, CCDC57, SCUBE1, USP14, PPM1B, FBXO25, ADPRH, NOP14, VILL, RPL8, CNKSR1, PROZ, LCN8, TPCN2, C15orf40, CRYGA, LTBR, CCZ1, FEZ2, ARL17B, REXO1, ALDH8A1, EPOP, HBS1L, TRAF1, ITPRIPL1, MAP3K11, CAT, IL32, NOL4L, PKD2, ZNF880, SH3BGR, RNF24, COG4, RFT1, MGRN1, UPK1A, RHEB, MAEL, DOCK4, CLCC1, SNRPC

Column: NIHMS1700548-supplement-4.xlsx-C2_curated_gene_sets-Unnamed_1
Caption: determined gene expression changes in the frontal cortex, hypothalamus, whole blood (Data S2 and **S3**)
Genes (211): CRYGA, HMX1, KLRC1, RAD9A, PDE2A, GRSF1, ADPRH, ZNF251, PKD2, CA13, TOP3B, BGLAP, ACY3, HACD3, TRIM69, NOP14, SLC38A12, RPS18, BBS4, SUCLG1, SH3BGR, CHPT1, CCZ1, RNF123, ORMDL3, ALDH8A1, MEPE, MCCC2, UBE2E2, C1orf50, HFM1, JUND, DTYMK, ASB8, TTC38, GFPT2, ACADS, SUSD1, GGCX, CNKSR1, MIER3, FEZ2, MTRF1L, PTPN20, BLTP3A, SLC1A7, CCDC154, RPL8, LRRC8B, CCDC15, PNMA1, DCST2, TIMM22, PRSS37, EMILIN3, PYROXD2, ITPRIPL1, HBS1L, ZNF585B, RC3H1, ZC3H12A, PPM1B, ALG8, SLC25A16, TAS2R4, RAB38, GUCA1B, ANKRD35, TONSL, UCHL3, SNRPC, CAT, NOL4L, RNF212, DICER1, RSPH1, TYW3, IRF6, C15orf40, IL32, TSGA10, FBXO25, FABP1, RIIAD1, C2, ATG4B, N4BP2, QTGAL, DDHD2, PROZ, CRYZ, MAP3K11, RNF149, RPL29, DFFB, PPP2R3C, SURF1, IQCN, CNGA1, LIG3, REXO1, NMT2, TMEM218, MAEL, RAD54L, SPAG7, ZNF189, TADA1, MXRA7, SHF, RHOD, ABCC8, CREG1, ZNF138, LTBR, SDK1, HERC6, ROGDI, FAAH, PANK2, SULT1C2, USP14, CENPO, C19orf44, TRIM73, CPT1B, ZNF34, MRS2, C1GALT1, RBM6, IGHMBP2, SURF6, CPSF1, MRI1, EIF2AK1, ZNF880, SCFD1, ELP3, GATC, MSH4, DOCK4, VAMP5, CASTOR1, ZNF749, CCDC57, DPY19L2, LONP1, SNX27, LAYN, TRAF1, TRAP1, TPCN2, AK5, MED24, ING5, SUMF2, COG4, UCK1, TNNT3, NOMO3, IDUA, SAP18, FAM161B, DBT, QSER1, MDH1B, KCTD21, MCOLN3, PPP2R1B, MGRN1, MESP2, SCUBE1, PFKP, LIPT1, RNF24, CLEC18A, CAB39L, TMEM50B, TMEM14A, CHORDC1, OXA1L, LCN8, C1QTNF7, TMEM176B, NUP43, KATNIP, PROSER3, TTC7B, VILL, ADAMTS13, RFT1, LSG1, CENPK, RAC1, UPK1A, ODAD1, RALB, POP5, EPOP, SAT2, H3-3A, CLCC1, MST1R, AKAP3, RHEB, GCLC, AIFM2, COX6B1, IFNAR1, MCOLN2, C2orf80

Column: NIHMS1700548-supplement-4.xlsx-C5_GO_sets-Unnamed_1; NIHMS1700548-supplement-4.xlsx-C1_positional_gene_set-Unnamed_1
Caption: determined gene expression changes in the frontal cortex, hypothalamus, whole blood (Data S2 and **S3**)
Genes (210): LIPT1, RAB38, NOP14, CENPO, SURF6, RNF123, EIF2AK1, MTRF1L, RHOD, ANKRD35, ALDH8A1, C1GALT1, FBXO25, MIER3, C15orf40, ASB8, CRYGA, PPP2R3C, LTBR, SH3BGR, SURF1, MXRA7, RPL29, MCOLN2, TMEM50B, SNRPC, MST1R, GFPT2, MDH1B, TIMM22, CA13, IL32, HERC6, IQCN, IGHMBP2, CCDC15, CREG1, ZNF138, RAD9A, POP5, REXO1, ITPRIPL1, HFM1, PTPN20, BBS4, RBM6, OXA1L, DOCK4, SUSD1, IRF6, RNF24, C1orf50, RNF212, LAYN, PNMA1, UPK1A, CPT1B, DDHD2, TADA1, FEZ2, PKD2, CCDC154, TNNT3, SPAG7, ORMDL3, AK5, C1QTNF7, TONSL, PROZ, GCLC, LIG3, SAP18, PPM1B, KLRC1, DBT, NUP43, FAM161B, ZC3H12A, NOL4L, LCN8, BLTP3A, PYROXD2, ING5, CLCC1, FAAH, ZNF251, MAEL, SLC38A12, MSH4, ABCC8, AIFM2, MCCC2, TRAP1, RALB, C2orf80, GGCX, DFFB, JUND, COX6B1, ZNF189, UCHL3, CHORDC1, SUCLG1, CCDC57, PANK2, ODAD1, GUCA1B, TRAF1, TMEM176B, C19orf44, TRIM73, PRSS37, TYW3, DTYMK, ELP3, LSG1, LRRC8B, DPY19L2, KCTD21, SNX27, MED24, RNF149, CRYZ, ZNF34, RAC1, ZNF880, PPP2R1B, DICER1, CNGA1, SHF, CAT, GATC, ADPRH, TTC38, RAD54L, SUMF2, SULT1C2, TTC7B, SLC1A7, MAP3K11, ROGDI, RIIAD1, VAMP5, VILL, CCZ1, SCUBE1, CHPT1, ADAMTS13, CENPK, CAB39L, GRSF1, MEPE, NMT2, RC3H1, CNKSR1, EPOP, SAT2, CASTOR1, TMEM218, PDE2A, HMX1, ZNF585B, ACY3, SLC25A16, RFT1, TPCN2, TMEM14A, SDK1, KATNIP, CLEC18A, ALG8, RHEB, TSGA10, TRIM69, IFNAR1, TAS2R4, RSPH1, HBS1L, ACADS, MCOLN3, MESP2, HACD3, PFKP, ATG4B, AKAP3, TOP3B, DCST2, USP14, N4BP2, UBE2E2, FABP1, ZNF749, BGLAP, QTGAL, MGRN1, COG4, MRS2, QSER1, PROSER3, H3-3A, UCK1, SCFD1, IDUA, CPSF1, EMILIN3, RPS18, MRI1, NOMO3, RPL8, LONP1

Column: NIHMS1700548-supplement-4.xlsx-HippocampusGenes-gene
Caption: determined gene expression changes in the frontal cortex, hypothalamus, whole blood (Data S2 and **S3**)
Genes (118): CA13, ACTN2, ERGIC2, NOMO3, HGH1, C15orf40, VWDE, LZTS1, TMEM216, HSDL1, PGD, CES1, CLEC18A, SH3BGR, C1orf21, WWP1, ZNF7, CHPT1, TTC38, EMSY, AKR1C2, DTYMK, SCAMP2, RFTN1, SCMH1, OGN, HBS1L, TRAP1, UBA52, TMEM50B, PCDHB10, GBP1, ADCY6, SURF1, ATR, FXYD3, C2CD3, MED19, GREM1, FBXO25, CD320, PRPH2, ZNF398, ZNF34, IL27RA, PPP1R7, ACY3, NCF4, LTBR, OGFOD1, ZNF485, ELP3, DUSP16, BGLAP, PDXP, ABHD12B, AIFM2, MAP3K19, YY1AP1, TMEM151A, OTUD6B, AP2S1, BARD1, MLKL, VILL, AMH, ALX3, EIF2AK1, ZC2HC1C, ATP12A, SLC39A5, HEXD, PDK1, L3HYPDH, RPS18, CNGA3, CCDC174, DPP8, ZNF606, NAP1L5, LONP1, UCHL3, SUPT20H, RAB6C, OR2L2, PYROXD2, METTL16, OGFRL1, MAEL, MATN2, RSPH10B, LRRC8D, TADA1, PCDHB12, FCGBP, ZC3H12A, GTF2H2, IL32, QTGAL, CEP57, ZNF880, DTNB, MDP1, CD82, C1GALT1, SPATA7, U2AF1L4, NRBP1, UNC5D, SCYL1, SVBP, CPSF1, FGF11, ZNF749, MRE11, ZNF138, H3-3A, ADAM21

Column: NIHMS1700548-supplement-4.xlsx-ALL_genes_C2_curated_gene_7-Unnamed_1
Caption: determined gene expression changes in the frontal cortex, hypothalamus, whole blood (Data S2 and **S3**)
Genes (112): PRPH2, PDK1, METTL16, SCAMP2, ZC3H12A, SPATA7, NRBP1, OGFOD1, NAP1L5, HSDL1, ALX3, C1GALT1, ZNF7, CPSF1, CNGA3, CES1, H3-3A, RAB6C, MDP1, WWP1, SCMH1, ZNF880, PCDHB10, DTYMK, CEP57, BGLAP, SURF1, U2AF1L4, MRE11, HEXD, GBP1, NCF4, MATN2, ATR, RPS18, RFTN1, AIFM2, TADA1, NOMO3, OTUD6B, FXYD3, C2, C2CD3, FGF11, HBS1L, TMEM151A, AKR1C2, DUSP16, C15orf40, FBXO25, QTGAL, ELP3, PCDHB12, ZNF138, ACY3, OGFRL1, C1orf21, ZNF606, LTBR, CD320, MAEL, EMSY, CA13, PGD, IL27RA, ZNF749, DTNB, OGN, UBA52, PDXP, GREM1, HGH1, ADCY6, ADAM21, AMH, ZNF34, UCHL3, CLEC18A, PYROXD2, PPP1R7, LONP1, LRRC8D, ERGIC2, SCYL1, TMEM216, TMEM50B, TRAP1, VILL, LZTS1, GTF2H2, TTC38, SH3BGR, ZNF398, FCGBP, ABHD12B, UNC5D, YY1AP1, ATP12A, IL32, CD82, ACTN2, MED19, DPP8, OR2L2, ZNF485, SLC39A5, SVBP, EIF2AK1, MLKL, AP2S1, CHPT1, BARD1

Column: NIHMS1700548-supplement-4.xlsx-ALL_genes_GO_gene_sets_7-Unnamed_1
Caption: determined gene expression changes in the frontal cortex, hypothalamus, whole blood (Data S2 and **S3**)
Genes (112): EMSY, CLEC18A, ALX3, ZNF398, EIF2AK1, SURF1, HSDL1, PCDHB12, ATP12A, RPS18, BGLAP, ELP3, PDXP, TMEM151A, PPP1R7, SCAMP2, CHPT1, GTF2H2, UCHL3, DTYMK, DPP8, DTNB, ZNF749, PYROXD2, ZNF880, CEP57, C1orf21, ZNF34, HEXD, OGFOD1, SCMH1, RFTN1, AMH, OTUD6B, C2CD3, LONP1, IL27RA, HBS1L, ACY3, CD82, SLC39A5, C1GALT1, QTGAL, SH3BGR, CD320, FCGBP, NRBP1, CA13, UNC5D, FBXO25, TTC38, ZNF7, PRPH2, TMEM50B, LRRC8D, AIFM2, CPSF1, NOMO3, CNGA3, TADA1, H3-3A, ADCY6, YY1AP1, FGF11, SCYL1, MAEL, OR2L2, PDK1, ZC3H12A, HGH1, ZNF138, BARD1, ERGIC2, SVBP, FXYD3, MLKL, MED19, ZNF606, AP2S1, CES1, PCDHB10, NCF4, GBP1, OGFRL1, ACTN2, C15orf40, ABHD12B, ZNF485, TMEM216, C5, MATN2, ADAM21, SPATA7, MDP1, DUSP16, GREM1, UBA52, WWP1, ATR, RAB6C, OGN, MRE11, TRAP1, AKR1C2, VILL, LTBR, IL32, PGD, NAP1L5, METTL16, LZTS1, U2AF1L4

Column: NIHMS1700548-supplement-4.xlsx-HypothalamusGenes-gene
Caption: determined gene expression changes in the frontal cortex, hypothalamus, whole blood (Data S2 and **S3**)
Genes (118): NBEAL2, TRIM73, LGALS7, MAEL, EMILIN3, CHPT1, RIC8B, INHA, GAS6, DDX11, FAM171B, CLIC5, RPS6, LRRFIP2, KCTD21, ITPR1, AHSG, CPT1B, TMEM218, MYL7, PIDD1, PTPRK, ZNF696, BMPR1B, SLC25A16, PDCD5, MGRN1, SLC5A9, TMEM50B, AKAP3, DCAF6, UTP18, CHRFAM7A, TNFSF8, ZNF880, PYROXD2, SLC30A9, ANO10, PRR13, CNKSR1, SYNGR1, DSE, USP42, TBC1D17, WASHC3, RAD54L2, ATG10, LIN7B, CDS2, GUCA1B, MRS2, H3-3A, KCNF1, HSD11B2, MICB, KATNIP, CLEC4A, FCER1A, ELP3, MAP3K10, TRAPPC13, INTS12, MXRA7, CNGA1, DISP1, ZNF35, SGCB, ATAD3B, WDR4, FAM120A, TXN2, ERP29, KNCN, C1QTNF7, EBAG9, ODAD1, ITPRIPL1, GRSF1, KLF7, LRTOMT, FGF9, BGLAP, TYW3, PLIN1, SFPQ, ZBTB7B, ALKAL1, CCDC181, EFCAB5, ROGDI, ACAA1, COMMD8, TRMT44, FRS3, MED24, PRR5L, N4BP2, HMX1, MED7, DCK, PGM2, RNF123, CDK5R1, IQCN, GALNT14, ZNF251, ATRIP, APC2, F2RL1, LTBR, CEACAM4, NAXE, CEP20, TMEM70, BRPF3, LONP1, ASB8, PHF20

Column: NIHMS1700548-supplement-4.xlsx-ALL_genes_C2_curated_gene_8-Unnamed_1
Caption: determined gene expression changes in the frontal cortex, hypothalamus, whole blood (Data S2 and **S3**)
Genes (115): DDX11, UTP18, TNFSF8, C2, AKAP3, PDCD5, DISP1, PRR5L, BRPF3, ATG10, GAS6, SLC5A9, ITPRIPL1, PTPRK, TMEM50B, TMEM70, CHRFAM7A, RNF123, RIC8B, USP42, N4BP2, AHSG, BMPR1B, CEACAM4, LIN7B, BGLAP, KNCN, PGM2, ZNF880, KCNF1, ATAD3B, ROGDI, RPS6, KCTD21, MXRA7, TRIM73, ATRIP, COMMD8, H3-3A, DSE, MRS2, KATNIP, CLIC5, LTBR, F2RL1, FGF9, ANO10, GUCA1B, TBC1D17, ZBTB7B, CDK5R1, CNKSR1, PLIN1, MED24, MYL7, ZNF251, SLC25A16, ACAA1, INTS12, LRTOMT, PIDD1, KLF7, MICB, CHPT1, GALNT14, C1QTNF7, ITPR1, LRRFIP2, HMX1, TYW3, RAD54L2, SLC30A9, DCK, LONP1, ZNF35, CPT1B, CLEC4A, PHF20, FCER1A, MGRN1, WDR4, ZNF696, SFPQ, WASHC3, ELP3, FAM171B, ODAD1, LGALS7, EFCAB5, PYROXD2, EMILIN3, CNGA1, NAXE, HSD11B2, MAP3K10, TMEM218, NBEAL2, CDS2, GRSF1, DCAF6, ERP29, PRR13, APC2, EBAG9, ASB8, FAM120A, SGCB, CEP20, MAEL, FRS3, MED7, INHA, TXN2, SYNGR1, IQCN

Column: NIHMS1700548-supplement-4.xlsx-ALL_genes_GO_gene_sets_8-Unnamed_1
Caption: determined gene expression changes in the frontal cortex, hypothalamus, whole blood (Data S2 and **S3**)
Genes (115): ITPRIPL1, MYL7, SYNGR1, WDR4, MAP3K10, CEP20, TYW3, C5, PDCD5, GRSF1, HMX1, TMEM50B, DDX11, CNGA1, N4BP2, ATG10, ELP3, LGALS7, SGCB, MRS2, GALNT14, MGRN1, DISP1, NBEAL2, KATNIP, EMILIN3, FAM171B, RPS6, ACAA1, FAM120A, C1QTNF7, ZNF696, KLF7, ODAD1, AKAP3, ERP29, RIC8B, MAEL, CDS2, CDK5R1, LONP1, KCTD21, EBAG9, CHPT1, TNFSF8, TMEM218, PYROXD2, NAXE, PRR13, MED7, BGLAP, AHSG, RNF123, TRIM73, LRTOMT, CNKSR1, KNCN, WASHC3, MED24, HSD11B2, CHRFAM7A, PGM2, PRR5L, CPT1B, BMPR1B, KCNF1, CEACAM4, GAS6, IQCN, DCK, TMEM70, ATAD3B, ROGDI, LIN7B, PTPRK, FRS3, DCAF6, SLC25A16, USP42, ANO10, ZBTB7B, ATRIP, PHF20, INHA, DSE, MICB, ASB8, ZNF251, RAD54L2, APC2, LTBR, GUCA1B, SFPQ, UTP18, ITPR1, CLEC4A, INTS12, TBC1D17, PIDD1, COMMD8, TXN2, ZNF35, LRRFIP2, PLIN1, FCER1A, F2RL1, CLIC5, MXRA7, ZNF880, SLC30A9, H3-3A, FGF9, EFCAB5, SLC5A9, BRPF3

Column: NIHMS1700548-supplement-4.xlsx-ALL_genes_C6_Onc_Sig_8-Unnamed_1
Caption: determined gene expression changes in the frontal cortex, hypothalamus, whole blood (Data S2 and **S3**)
Genes (115): GAS6, BMPR1B, CNGA1, EMILIN3, IQCN, PLIN1, MAEL, KATNIP, KNCN, EBAG9, TMEM218, COMMD8, DCK, CDS2, KCTD21, EFCAB5, CLIC5, ATAD3B, TNFSF8, WDR4, KLF7, RAD54L2, ATG10, NBEAL2, MED24, PTPRK, SLC30A9, BRPF3, ACAA1, BGLAP, FGF9, RNF123, LGALS7, AKAP3, TBC1D17, APC2, H3-3A, LRRFIP2, MGRN1, LRTOMT, TXN2, DDX11, PRR13, N4BP2, RIC8B, ELP3, FRS3, RPS6, MICB, DISP1, TYW3, AHSG, PYROXD2, DCAF6, PIDD1, ODAD1, ZBTB7B, F2RL1, PDCD5, SLC5A9, PGM2, ROGDI, TRIM73, MYL7, DSE, SGCB, GALNT14, ATRIP, ZNF696, PRR5L, LIN7B, GUCA1B, INHA, USP42, ITPR1, FAM171B, NAXE, SLC25A16, LONP1, ZNF35, MXRA7, ASB8, ZNF880, HMX1, CHPT1, HSD11B2, MAP3K10, FCER1A, PHF20, WASHC3, C6, CNKSR1, SYNGR1, C1QTNF7, SFPQ, TMEM50B, GRSF1, UTP18, CHRFAM7A, INTS12, TMEM70, CLEC4A, LTBR, MRS2, KCNF1, CDK5R1, ANO10, CEACAM4, FAM120A, ZNF251, CEP20, ITPRIPL1, MED7, ERP29, CPT1B

Column: NIHMS1700548-supplement-4.xlsx-NucleusAccumbensGenes-gene
Caption: determined gene expression changes in the frontal cortex, hypothalamus, whole blood (Data S2 and **S3**)
Genes (132): EMILIN3, RSPH1, RNF24, PDZRN4, ADH1B, PRLR, CIAO2A, BBS2, GLT1D1, IGHMBP2, LURAP1L, WHRN, TMEM33, SLC1A7, POMT1, ZNF880, TOP6BL, GRSF1, RIIAD1, SUPV3L1, ALB, TMEM50B, EVPL, CHST9, GATC, ADIPOR1, EPRS1, UCHL3, RALB, NAXD, EID2, IFITM2, TRAP1, GOLGA8M, GPHRA, SNRPC, TMEM242, CAND1, CACNG6, ZNF257, IFITM3, PDE2A, NLGN1, CCDC15, ADRA2A, ADAMTS3, YIPF1, DEFA3, TRIM69, SURF1, ZNF138, CREG1, ANXA5, VILL, CADPS, GFPT2, FBXO15, ZNF749, NUDC, CRYGA, CHST5, CGB2, COG4, RAB11FIP5, CISD2, TAGAP, MAP3K11, TRAPPC3, FGFR4, EFCAB13, APOL4, ACAT2, CCR6, CRYZ, KATNIP, DEFA4, IL32, P2RY14, GFOD1, GAL3ST3, ROGDI, RPS18, RBM6, CCZ1, PTP4A3, ZNF445, PMFBP1, ELP3, BGLAP, RNF149, ELOB, FEZ2, TSGA10, SFTPA2, PRDX2, HBS1L, FABP1, KIF25, VPS29, GREB1, URB1, GINM1, C19orf44, MAEL, SLC8A2, CTSF, GTSF1, TBKBP1, DCST2, MCOLN3, ST6GALNAC2, ANKRD65, APCDD1, TMEM14A, PDE6H, ACTR3C, ARL17B, DICER1, LY6E, MRPL30, CDK5RAP3, MAP2K6, VWDE, DENND4C, SLC35E2B, PRXL2A, LYRM2, C1orf50, RAB38, ASB8, TRMT44, SLIT2

Column: NIHMS1700548-supplement-4.xlsx-ALL_genes_C2_curated_gene_9-Unnamed_1
Caption: determined gene expression changes in the frontal cortex, hypothalamus, whole blood (Data S2 and **S3**)
Genes (123): CISD2, DEFA3, GATC, C1orf50, ADRA2A, ACTR3C, GAL3ST3, FABP1, SLC35E2B, SURF1, EVPL, RBM6, CCR6, NUDC, DCST2, URB1, GLT1D1, TRAP1, MAP3K11, SUPV3L1, RSPH1, GREB1, ROGDI, IL32, GTSF1, RIIAD1, TMEM14A, C19orf44, KIF25, CRYZ, GFOD1, BGLAP, ADAMTS3, YIPF1, ZNF445, NAXD, EMILIN3, PDE6H, PTP4A3, CRYGA, APOL4, FGFR4, RNF24, RPS18, EID2, CHST5, MAEL, RAB38, ZNF749, CADPS, NLGN1, FBXO15, RAB11FIP5, VPS29, CDK5RAP3, CGB2, LY6E, ZNF138, ZNF880, SLC1A7, CREG1, SNRPC, MAP2K6, MRPL30, RNF149, CHST9, IFITM3, IGHMBP2, ACAT2, ASB8, IFITM2, ADH1B, CCZ1, ELOB, SLC8A2, PRLR, POMT1, P2RY14, TRAPPC3, PMFBP1, ADIPOR1, ST6GALNAC2, ALB, TOP6BL, ZNF257, TBKBP1, TMEM50B, FEZ2, ELP3, CTSF, TSGA10, PDE2A, CCDC15, BBS2, DENND4C, TAGAP, GRSF1, DEFA4, KATNIP, VILL, SFTPA2, CACNG6, COG4, TMEM33, PRDX2, TRIM69, GFPT2, APCDD1, SLIT2, LYRM2, DICER1, ANXA5, WHRN, HBS1L, UCHL3, C2, PDZRN4, CIAO2A, RALB, EPRS1, CAND1, MCOLN3, GPHRA

Column: NIHMS1700548-supplement-4.xlsx-ALL_genes_GO_gene_sets_9-Unnamed_1
Caption: determined gene expression changes in the frontal cortex, hypothalamus, whole blood (Data S2 and **S3**)
Genes (123): TRAPPC3, RNF149, TSGA10, BGLAP, TMEM14A, CAND1, DEFA3, IL32, CREG1, ACAT2, CHST9, P2RY14, PRLR, VPS29, ZNF445, NAXD, POMT1, FABP1, CIAO2A, C1orf50, CRYZ, ZNF138, FEZ2, ROGDI, KATNIP, DENND4C, MAP2K6, GRSF1, NUDC, SLC1A7, IFITM2, CISD2, ADAMTS3, MAEL, PDE2A, PRDX2, TOP6BL, CCZ1, ST6GALNAC2, RNF24, IGHMBP2, GTSF1, RAB38, EVPL, SFTPA2, TAGAP, GATC, CTSF, DEFA4, ANXA5, RIIAD1, GPHRA, SLC8A2, TRIM69, PDE6H, MAP3K11, KIF25, APCDD1, TBKBP1, PTP4A3, TRAP1, ACTR3C, DICER1, ZNF880, COG4, APOL4, URB1, ASB8, NLGN1, SLC35E2B, MCOLN3, ALB, RALB, MRPL30, GFOD1, FBXO15, GFPT2, ELOB, C5, CDK5RAP3, CGB2, ELP3, CCDC15, TMEM33, RAB11FIP5, GLT1D1, DCST2, CACNG6, CHST5, EID2, ADRA2A, RPS18, SLIT2, LYRM2, TMEM50B, CADPS, PMFBP1, VILL, RSPH1, UCHL3, GREB1, BBS2, ZNF257, SNRPC, PDZRN4, CCR6, GAL3ST3, RBM6, SURF1, CRYGA, FGFR4, IFITM3, HBS1L, SUPV3L1, ZNF749, ADIPOR1, YIPF1, EMILIN3, C19orf44, LY6E, EPRS1, WHRN, ADH1B

Column: NIHMS1700548-supplement-4.xlsx-PutamenGenes-gene
Caption: determined gene expression changes in the frontal cortex, hypothalamus, whole blood (Data S2 and **S3**)
Genes (155): ZNF260, LIPT1, MCOLN3, C1orf50, AK5, SLA, ZNF554, GNAL, DBX2, RBM19, CCDC47, RHOD, MATN3, RNF24, MLC1, CCZ1, STON2, GUCA1B, USP33, MCOLN2, CCDC93, UFM1, DFFB, ALG10B, LHX6, KCNC3, C2orf80, ZNF397, ABCC5, AK7, UCK1, ATG5, EARS2, AREL1, TCTN3, KCNMB2, GFPT2, SCUBE1, RAD54L, TBCD, SGTB, CCDC154, APOA1, HEXB, NOP14, FBXL6, SURF1, ACOX2, ALDH8A1, PNKD, IFT74, HFM1, CACNG1, KCTD9, KLHL24, TRIM73, NMNAT1, VILL, PRRC2A, MOBP, SVIP, ZNF277, SH3BGRL2, SLC1A7, ZNF516, GGACT, FOXN3, UCHL3, RCN1, HDAC11, ISOC1, PTPN20, RINT1, DCST2, ZNF749, CIDEC, CDH2, RNF123, PACRG, ODAD1, SP9, GPR135, ERCC8, ZNF470, SUSD2, PLEKHH2, TMEM50B, GUSB, TAS2R4, SH3BGR, MAEL, PBLD, CAMK2N1, RIF1, GORAB, OAS3, SOCS5, ALG8, BID, SNRPC, ZYX, LIN28B, FBXO32, MEPE, MFAP2, PRSS27, SNCAIP, STOX1, CAT, RNF32, THPO, MMP9, CRYZ, MAP3K13, ELAC2, BEND3, MDH1B, ACRV1, CAV1, CYP26A1, GINM1, GOLGA8N, TUBGCP2, IFFO1, NXT1, ARL17B, IARS1, LAYN, WBP2, ZNF385A, RGS8, MESP2, SYDE1, PSMG4, AP2B1, ZNF543, C8orf34, CLEC18A, UBE2E2, TFB1M, PANK2, RPL18A, GATC, ZMAT3, CSTF1, GEN1, MSRB2, ZNF677, ELP3, IGF1, GPR183, CCDC178, ARHGEF33, PPP2R1B, ATG2A
